Gene lists read by software from the paper's tables and supplementary files (Rummagene). Names were converted to human gene symbols, whatever the organism studied; row order is not kept.

Genes (14): VIM, CD36, LDLR, FABP5, FABP4, CIDEC, ACTA2, ITGB1, PLIN1, NES, PTPN13, SLC27A1, HPRT1, THY1
Column: 40659_2025_Article_660.nxml-Table_1-Abbreviation

Paper: PMC12746635
